Gene lists read by software from the paper's tables and supplementary files (Rummagene). Names were converted to human gene symbols, whatever the organism studied; row order is not kept.

Genes (275): ABCA12, ADAMTS1, ADGRB3, ADGRG6, AMD1, ANGPTL7, ANK2, AQP1, ARHGAP20, ARHGAP24, ARHGAP42, ARHGEF26, ARHGEF5, ARHGEF6, ART3, ATF3, ATP1A2, ATP1B2, B3GALT1, BCHE, BCL6, BHLHE40, BMP5, BTG2, C5AR1, C7, CARD18, CCL4, CCN1, CD200, CD24, CDSN, CHML, CKMT1A, CLCA2, CNFN, CNTN4, COBL, COL28A1, CPPED1, CPXM2, CRABP2, CSRP1, CST6, CSTA, CTAGE4, CXCL2, CXCL8, DAG1, DCC, DEFB1, DENND5B, DIO2, DMKN, DSC1, DSC3, DSG1, DSG3, DSP, DUSP1, ECRG4, EIF4E3, ELOVL2, ENTPD2, ERBB4, EXTL1, FABP5, FAM25G, FBXO32, FEZ1, FGD4, FGL2, FKBP5, FLG, FLG2, FNDC1, FOSB, FRAS1, FST, FUT8, FXYD1, GADD45B, GAS7, GBP4, GCA, GEM, GFRA2, GFRA3, GIMAP2, GNG7, GPD1L, GPM6B, GPR146, GPR183, GPR37, GRIK2, GRIK3, GSN, GULP1, H2BC5, H3C11, H4C13, H4C2, HBB, HBEGF, HBG1, HSPA12A, IL6, ITGA2, ITGA6, ITGA8, ITGB4, ITIH6, ITPK1, IVL, JADE1, JUN, JUNB, KAT2B, KCND2, KCNJ10, KIF13B, KIF5C, KIFC1, KLK7, KRT1, KRT10, KRT14, KRT17, KRT5, KRT6A, KRT6B, KRT6C, KRTAP3-1, KRTAP3-2, KRTAP3-3, KRTAP4-1, KRTAP4-11, KRTAP4-12, KRTAP4-7, KRTAP9-2, KRTDAP, LCE1C, LGALS7, LGI4, LIMD1, LINGO2, LMO3, LPL, LRATD2, LRRC1, LRRC7, LRRC8B, MAB21L1, MAL2, MAP2, MEF2C, MEGF10, MEGF9, MEIS2, MERTK, MKI67, MPZ, MRAS, MUC15, MYOT, NAMPT, NAV2, NCALD, NDRG2, NEDD9, NFATC2, NFIL3, NKAIN2, NKAIN3, NLGN4X, NR4A1, NR4A2, NR4A3, NRCAM, NSG1, NUSAP1, OPN3, P2RY12, P3H2, PACSIN2, PCGF5, PCLAF, PDE1C, PDGFA, PDK4, PER1, PERP, PLAUR, PLEKHB1, PLP1, POF1B, PPP2R2B, PRELP, PRIMA1, PRKAR2B, PRKCA, PRSS23, RANBP17, RAPGEF5, RCAN1, RETREG1, RGCC, RGS16, RGS2, RHOB, RHOU, RIN2, RXRG, S100A10, S100A2, SAMD5, SAMHD1, SBSN, SBSPON, SCCPDH, SCEL, SDC2, SELE, SELENOT, SERPINA3, SERPINB5, SERPINE1, SGK1, SHC4, SIK1, SLC2A3, SLC35F1, SLC38A1, SNX22, SORBS1, SOX13, SPINK5, SPOCK3, SPRR1A, SPRR1B, SPRR2E, SPRR2G, SRGN, ST6GALNAC2, ST8SIA6, STARD13, SYNM, TECTB, TENM1, TGFBR2, TGFBR3, THBS1, TIMP3, TM6SF1, TMEM144, TMEM163, TMEM47, TMOD2, TMT1A, TNIK, TP63, TRPC6, TSPAN15, TTPA, TUBB2B, UNC80, USP53, WIF1, ZBTB16, ZEB2, ZFP36, ZNF331, ZNF483, ZSWIM6
Column: CUP-52-85-s001.xlsx-PN_vs_CNH-Gene_Symbol

Genes (93): A2M, ABHD12B, ACTB, ACTN1, AOAH, ATRNL1, C1QA, C1QB, C1QC, C3AR1, CALU, CCL5, CD163, CD1B, CD2, CD68, COL4A1, COL6A3, CRTAC1, CTSB, CTSD, CTSL, CTSS, CXCL10, CXCL9, CYBB, ECM1, FAH, FAP, FCGR1A, FCGR2A, FCGR3A, FLNA, GBP1, GBP5, GZMA, GZMK, HHATL, HIPK2, HLA-A, HLA-DMB, HLA-DRA, HLA-E, IGFBP4, IL2RG, IRF1, KRT34, KRTAP1-5, KRTAP2-4, KRTAP3-1, KRTAP3-2, KRTAP3-3, KRTAP4-1, KRTAP4-11, KRTAP4-12, KRTAP4-2, KRTAP4-3, KRTAP4-4, KRTAP4-7, KRTAP4-9, KRTAP5-4, KRTAP9-2, KRTAP9-3, KRTAP9-4, KRTAP9-8, LAMC1, LCP2, LGALS1, LGMN, MAL, MSR1, NEBL, NEDD4L, NPL, PAMR1, POGLUT2, PYGL, PYHIN1, RASA3, RNASE1, SLAMF7, SLC44A5, SLC6A17, SLFN5, SLPI, STAT1, STEAP4, SYCP3, TFAP2B, THY1, TIMP1, TNC, ZNF577
Column: CUP-52-85-s001.xlsx-GCN_vs_MM-Gene_Symbol

Genes (348): A2M, ABCA5, ABCA9, ACTG1, ADAMTS12, ADAMTS3, ADGRF5, ADGRL2, ADTRP, AFAP1L2, AGA, AGMO, AKAP12, ALDH18A1, ALDH1A1, ALDH1A3, ALOX12B, ANGPT1, ANKRD22, ANXA8, ANXA8L1, APP, ARHGAP21, ARMH4, ARPC1A, ARSL, ATP6V0A4, B4GALT6, BAALC, BCL11A, BEX5, BGN, BMPR1A, BNIPL, C18orf54, C1orf54, C3AR1, C6orf132, CA12, CALR, CALU, CAMK2D, CAPN6, CAPNS2, CASD1, CASZ1, CCL13, CCL2, CCND2, CD1B, CD1C, CD1E, CD207, CD81, CDCP1, CDH2, CDK14, CDK19, CHN1, CKMT1A, CLCA4, CLDN8, CLEC2B, CLHC1, CLIC4, CNN3, CNTLN, COL12A1, COL15A1, COL3A1, COL4A1, COL4A2, COL5A2, COL6A3, COL6A5, CORO2B, CPA4, CRISPLD1, CRTAC1, CSNK1G3, CSPG4, CTNNB1, CWH43, CYBB, CYP27C1, DAB2, DDR2, DEFA3, DENND2A, DLX3, DNAI3, DUSP10, DUSP6, DZIP1, EFEMP2, EGLN3, EGR1, ELK3, EMCN, ENC1, ENG, ENPP2, EPB41L2, ETV1, EXTL2, EYA1, F11R, F2RL2, FAP, FAT1, FCER1A, FCGR2A, FERMT2, FGFR2, FKBP10, FLRT2, FMNL2, FN1, FSTL1, FXYD1, GASK1B, GATA3, GCNT4, GCSAM, GLDN, GPC6, GPCPD1, GPR180, GPRC5B, GPX8, GRHL1, GRHL2, GSDMA, GSDMC, GSTM2, GYPC, H4C5, HBG1, HDGFL3, HDIP1, HHATL, HIF1A, HLA-DQB1, HLA-DQB2, HOMER2, HOOK1, HOXB8, HOXB9, HSP90B1, ID3, IGF2, IGF2BP3, IGFBP4, IKBIP, IL16, IL20RA, IL20RB, ITM2C, ITPR2, KANK2, KCNT2, KDELR2, KHDRBS3, KIRREL1, KLF12, KLF8, KLHL13, KLK11, KLK5, KRT25, KRT34, KRT80, KRTAP1-5, KRTAP2-4, KRTAP3-1, KRTAP3-2, KRTAP3-3, KRTAP4-1, KRTAP4-11, KRTAP4-12, KRTAP4-2, KRTAP4-3, KRTAP4-4, KRTAP4-7, KRTAP4-9, KRTAP5-4, KRTAP9-2, KRTAP9-3, LAMA4, LAMB1, LAMC1, LAMP3, LDB2, LGALS1, LIPM, LOXL2, LPGAT1, LRCH2, LRP1, LRP2BP, LRRTM4, LY75, MACC1, MAGED1, MAGED2, MAP4K4, MAP7, MMP14, MMP16, MOXD1, MPDZ, MPPED2, MT1F, MUC7, MYH10, NAALAD2, NAV1, NBEA, NEBL, NEDD4L, NID1, NID2, NREP, NRIP1, OLFML2B, OR2A1, P4HA1, PAPSS2, PCDH9, PCDHB10, PCDHB16, PCDHB5, PCDHB9, PDE7B, PDE9A, PELO, PIEZO2, PLAC8L1, PLCB4, PLK2, PLOD1, PLOD2, POGLUT2, POGLUT3, PPP1R9A, PRCP, PRKCA, PRRG4, PRSS8, PTGS2, PTK2, PTPN20, PTPRD, PTPRG, PXDN, QPRT, RAB27B, RARB, RASA3, RASA4, RBFOX2, RBMS3, RBPMS, RFTN2, RGL1, RGS4, RHOJ, RNASE7, RNF130, RNF144B, S100A14, S100A3, SACK1B, SCARA3, SCGB2A1, SCNN1A, SDR16C5, SDR42E1, SEC23A, SEC24D, SEMA3A, SEMA5A, SERPINB8, SERPINH1, SGCB, SGCE, SGPP2, SH3RF2, SHTN1, SLC15A1, SLC44A5, SLC5A1, SLC71A1, SMARCA1, SNRPN, SORBS1, SORCS1, SORCS2, SPARC, SPP1, SPRED2, SPRY2, SPTBN1, SPTBN2, SPTLC3, SRGAP1, SRI, SRPX, SSR2, STARD5, STC1, STON1-GTF2A1L, SULF1, SULT1C4, SYT11, TBCEL, TBX18, TBX2, TBX3, TCIM, TERF1, TET1, TFPI, TGM3, TGM5, THBS4, THY1, TIMP1, TIMP3, TMEM154, TMEM230, TRIL, TSHZ1, TSPAN6, TUBB, TUSC3, UBTD2, VAMP8, VCAN, VLDLR, WDR82, WSB1, WWTR1, ZEB1, ZFAND5, ZNF22, ZNF404, ZNF583
Column: CUP-52-85-s001.xlsx-PN_CNH_vs_GCN-Gene_Symbol

Genes (309): AASS, ABCA10, ABCA9, ABCG2, ADAMDEC1, ADAMTS3, ADGRB3, ADGRL2, AFAP1L2, AGA, AGMO, AKAP12, ALDH1A1, ALDH1A3, ALOX12B, AMOT, AOX1, APPBP2, ARMCX4, ARMH4, ARRDC3, ARSL, ATRNL1, ATRX, ATXN10, AUTS2, BCAN, BEX4, BIRC3, BMPR1A, BNC2, BTBD3, C1orf54, CAMLG, CAPN6, CARD16, CASD1, CASP1, CCDC7, CCDC88C, CCL28, CCL5, CCNG1, CD2, CD3D, CD3E, CD3G, CD52, CD74, CD96, CDK14, CDK19, CDKL5, CEP70, CFDP1, CHD9, CIMAP1B, CLHC1, CLIC2, CMBL, CNN3, CNTLN, CNTN4, CORO2B, CP, CPM, CRCT1, CRISPLD1, CSNK1G3, CTSS, CTSW, CXCL10, CXCL9, CYP27C1, DCLK2, DEFA3, DEFB103A, DEFB109B, DENND2A, DLC1, DOCK5, DPY19L4, DUSP10, DUSP6, DZIP1, ECM1, EGLN3, EGR1, EIF3L, EIF4A2, EIF4B, EMCN, ENC1, ENPP2, ENTHD1, EPB41L2, EPSTI1, ESD, ETV1, EYA1, FAM229B, FCGR3A, FMNL2, FOXO3B, FXYD6, FYB1, GBP5, GZMA, GZMK, H4C5, HBG1, HCST, HDGFL3, HFE, HFM1, HIF3A, HIPK2, HLA-A, HLA-B, HLA-C, HLA-DMA, HLA-DMB, HLA-DPA1, HLA-DQA1, HLA-DQA2, HLA-DQB1, HLA-DQB2, HLA-DRA, HLA-DRB3, HLA-DRB4, HLA-E, HLA-F, HLA-G, HOXB8, HOXB9, HSPB8, ID3, IFT88, IGF2, IGF2BP2, IGF2BP3, IGFL1, IGIP, IL16, IL2RG, IL36G, INS-IGF2, IRF8, ITM2C, ITPR2, IVL, KANK2, KANSL1L, KCNT2, KIDINS220, KLHL13, KLHL8, KLK5, KRT17, LAMA4, LAMC2, LCP1, LCP2, LGALS3, LGI4, LHFPL3, LONP2, LRRC49, LRRTM4, LTA4H, LYPLAL1, LYZ, MAL, MAP4K4, MAP7, MATN2, MEIS1, MFSD12, MMP16, MMP19, MOSPD2, MOXD1, MPDZ, MPPED2, MYH10, MYLIP, NAALAD2, NAALADL2, NAPEPLD, NBEA, NCAM1, NFIA, NID1, NLRC5, NREP, NRN1, OR2A1, OR7A5, PARP14, PCDH7, PCDH9, PCDHB14, PCDHB16, PCDHB9, PDCD1LG2, PDE7B, PDE9A, PDS5B, PHC1, PIEZO2, PLCB4, PLCE1, PLEKHA3, PLEKHM3, PLK2, POGLUT3, PPP1R9A, PRICKLE2, PRRG4, PRSS8, PRTG, PSEN2, PTBP2, PTGDS, PTGS2, PTN, PTPN22, PTPRC, PTPRD, PTPRG, PXDN, PYGL, PYGO1, PYHIN1, RARB, RBMS3, RFTN2, RFX3, RGL1, RGS4, RHOBTB3, RHOJ, RNASE7, RPL15, RPL24, RPL31, RPS8, RUNX3, S100A14, SEMA5A, SGCB, SGCE, SGPP2, SHTN1, SLAMF7, SLC1A4, SLC29A1, SLC6A17, SLFN5, SLITRK6, SLPI, SMARCA1, SORCS1, SPART, SPATA7, SPRED2, SPRY1, SPRY2, SRGAP1, SRI, SSBP2, STAG1, STAMBPL1, STAT1, STC1, STON1-GTF2A1L, SULT1C4, SYT11, TAP1, TBX2, TBX3, TCAF1, TCIM, TET1, TFAP2B, TGFB2, TIMP3, TLE4, TMEM171, TMEM26, TMEM50B, TSPAN6, TUSC3, VAMP8, WDR35, WSB1, ZFAND5, ZFX, ZNF260, ZNF286A, ZNF334, ZNF404, ZNF512, ZNF518A, ZNF532, ZNF583, ZNF644, ZNF711, ZNF713
Column: CUP-52-85-s001.xlsx-PN_CNH_vs_MM-Gene_Symbol

Paper: PMC11710900
